Gene lists read by software from the paper's tables and supplementary files (Rummagene). Names were converted to human gene symbols, whatever the organism studied; row order is not kept.

Genes (6): C6orf47, BAG6, MSH5, CLIC1, PRB3, GPANK1
Column: sensors-23-03303.nxml--GP_No; sensors-23-03303.nxml--PNo
Caption: ranges, the current positioning solution was reached. The numerical statistical results are presented in **Table 4**  GNSS/UWB-fusion error statistics in (m)G1G2G3G4G5G6G7

Paper: PMC10051160
